Gene lists read by software from the paper's tables and supplementary files (Rummagene). Names were converted to human gene symbols, whatever the organism studied; row order is not kept.

Genes (30): GPX1 PRDX1 ANXA1 MOGAT1 FASN CHCHD2 DUSP14 YBX1 HSD17B12 ATP5MC3 IL20RA IL13RA2 GAPDH PPA1 ACAT2 ATP5MC1 TKT PPDPF S100A11 LGALS1 HACD3 S100A6 ACLY NAP1L1 HOMER2 OLAH ST13 FDPS ELOVL4 SCCPDH
Column: 41598_2021_Article_4082.nxml--Gene_symbol
Caption: hard and soft epidermal differentiation in scutate scales, we compared gene expression levels in KRT9LC**2**  Gene expression in KRT9L3 + versus KRT9LC2 + cells: Genes upregulated in KRT9L3 + keratinocytes (interscale epidermis)KRT9L3ENSGALG00000007127CBP63-KENSGALG00000045042CBP62-KGAPDHKRT9L4LGALS1PRDX1S100A6GPX1IL13RA2SCCPDHENSGALG00000021451ENSGALG00000045989S100A11ENSGALG00000007220ST13ACAT2BARX2BYBX1PPA1MOGAT1OLAHATP5G3ANXA1NAP1L1TKTDUSP14EDQM2-EDCENSGALG00000045170CHCHD2FDPSENSGALG00000006723IL20RAPPDPFENSGALG00000008439HOMER2ACLYATP5G1HACD3EDQM1-EDCKRT9L1HSD17B12ELOVL4FASNENSGALG00000027494LOR1-EDCENSGALG00000045194ENSGALG00000044962

Paper: PMC8742010
